Gene lists read by software from the paper's tables and supplementary files (Rummagene). Names were converted to human gene symbols, whatever the organism studied; row order is not kept.

Genes (5): IL18 PCNA GAPDH NLRP3 DDX4
Column: 13048_2025_Article_1785.nxml-Table_1-Gene

Paper: PMC12487243
